Paper: PMC7720777
Source: Rummagene, which extracts columns of genes from supplementary tables. Genes are given as human symbols even where the study used another organism, and not in the table's order.

Column: oncotarget-11-4401-s002.docx-0-Gene
Genes (38): ARID1B, SMARCA4, MECOM, PIK3CA, NOTCH2, PIK3C2B, ASXL1, NTRK1, PDGFRA, TCF3, FLT4, CREBBP, RUNX1T1, ROS1, APC, NF1, MTOR, FLT3, ARID2, KMT2D, RET, RB1, GLI2, ATRX, AXL, CUX1, FAT1, COL7A1, KMT2A, BCORL1, TP53, SETBP1, ARHGEF12, ALK, MET, SH2B3, NOTCH1, JAK2
